Paper: PMC8302389
Gene lists read by software from the paper's tables and supplementary files (Rummagene). Names were converted to human gene symbols, whatever the organism studied; row order is not kept.

Column: ECAM2021-5591402.nxml--Gene_symbol
Caption: were “Degree,” “Betweenness Centrality,” “Closeness Centrality,” “Clustering Coefficient,” and “Topological Coefficient.” As shown in **Table 3**  Topological parameters of the top 10 hub genes of the E-H network ranked by degreeAKT1EGFRESR1PTGS2ARMMP9RELAABCG2AHRCYP3A4
Genes (10): CYP3A4, AKT1, MMP9, AR, RELA, AHR, EGFR, PTGS2, ABCG2, ESR1
